Paper: PMC10109321
Gene lists read by software from the paper's tables and supplementary files (Rummagene). Names were converted to human gene symbols, whatever the organism studied; row order is not kept.

Column: ACN3-10-568-s001.docx-1-Gene
Caption: (Table 2). Demographics and clinical characteristics of these 16 patients are summarised in Table **S1**  Tables S1 and S2  Click here for additional data file
Genes (5): EIF4G1, GRN, MAPT, OPTN, SQSTM1
